Paper: PMC11127925
Source: Rummagene, which extracts columns of genes from supplementary tables. Genes are given as human symbols even where the study used another organism, and not in the table's order.

Column: 41598_2024_60871_MOESM1_ESM.docx-0-Gene
Genes (5): GAPDH, TLR4, IL6, ALB, PTGS2
